Source: Rummagene, which extracts columns of genes from supplementary tables. Genes are given as human symbols even where the study used another organism, and not in the table's order.

Genes (6): CCL3L1 DHX58 GAPDH IL13 IL1A PECAM1
Column: cddis2017170a.nxml--Gene
Caption: **P<0.01 considered highly significant. The qPCR primers used in this study were shown in **Table 1**  The qPCR primers used in this studyLGP2GAPDHFMDVTNF-αCCL3L1IL1αIL13ILraPECAM-1

Paper: PMC5477588
